Source: Rummagene, which extracts columns of genes from supplementary tables. Genes are given as human symbols even where the study used another organism, and not in the table's order.

Genes (6): ATP5PF, F2, F5, F8, F3, F7
Column: 41598_2025_Article_28820.nxml-Table_5-Function

Paper: PMC12748681
